Gene lists read by software from the paper's tables and supplementary files (Rummagene). Names were converted to human gene symbols, whatever the organism studied; row order is not kept.

Genes (15): CCL4, CCL11, IL13, CCL22, CXCL8, CCL17, IL17A, IL5, CCL26, CXCL10, IL4, CCL13, IL2, IL10, CCL2
Column: pone.0143534.s003.docx-0-Analyte
Caption: Scale Discovery. The lower limit of detection for each mediator can be found in **S1 Table**  Numbers and percentages of samples with cytokine or chemokine concentrations below the assay limit of detection (LOD).The immunological mediators are sorted according to whether they are mainly involved in type-1 responses, type-2 responses, type-17 responses or in immune regulation (Reg) or activation (Act).(DOCX)  Click here for additional data file

Paper: PMC4657963
